Gene lists read by software from the paper's tables and supplementary files (Rummagene). Names were converted to human gene symbols, whatever the organism studied; row order is not kept.

Genes (438): MYCN ATP8A2 CEP55 ZAP70 CFAP52 DIO2 FANCD2 FGF1 RAD51 WDHD1 ZMYND10 PTX3 RACGAP1 CLPX TMED3 SLC12A2 HES5 TSPAN1 PDE3B GAL3ST2 CIMIP5 ADRB1 PAPSS2 ADAMTS18 WEE1 KCNJ2 AREG PATL2 SAMD9L TRAPPC3L VEPH1 CLN5 WDR76 NEK2 SLC5A9 PLPPR3 SLC27A6 UPB1 PRKG2 MELK LIG1 KCNK3 NUSAP1 NTS CHRD BMPER HMMR PDE4B APCDD1L GADD45G RUBCNL CALCA LPAR6 RPS6KA2 EPS8L2 CCKBR TRIM35 DEPDC1B PDE10A CDC20 RFC3 SRD5A2 SAMD10 WDR72 HJURP QSOX1 KPNA2 FST SERPINF2 FOXO3 DBX2 CRABP2 ST3GAL5 VSTM5 GFPT1 B3GNT2 BRCA2 WBP1L PLK2 SH3BGRL2 CDK2 KIF20A ATP8B3 CGN TNFRSF6B ANGPT1 PCMTD2 FBLN7 RGS11 PCBD1 MAP3K15 DTHD1 CDK1 NMRK2 AURKA SPINT1 NDC80 DUT BCO1 CENPL NFASC MTFR2 PGR SLC37A2 IGF1 SHCBP1 NCALD DONSON ETV1 CTSK SLBP PTPRT RBM43 PKD2 ERCC6L EPSTI1 FSCN1 ORC1 EDF1 FILIP1L SASH3 CAMK1D WNK2 RXFP1 FREM2 ROBO3 ALDH1L2 OAT DIAPH3 SLA2 ICA1 TMEM88 AR DEUP1 NCAPG2 RASGRF1 NABP1 APLNR EMB KNTC1 TNS4 SKA3 PDZRN4 TFCP2L1 TSKU PSCA VTN GDF2 FOXM1 BORA MCM2 SGK3 KIF14 FAM81A FXYD2 TTK ARHGAP15 D2HGDH RRM1 FANCB H4C9 LRRC17 INCENP TRIP13 H2AJ STRA6 SCN2B GTSE1 CDKN1B CARHSP1 GPRC6A CYP26A1 FAM114A1 PRC1 PHGDH NOPCHAP1 TAGAP ADAMTS17 CDC45 ADORA2A E2F8 ITPRID2 BTG1 BIRC5 CDT1 PFN4 STC2 CCDC14 GADL1 OTOP3 MIDN TRAIP GPR20 NPR3 DTL SEL1L NGEF TSPAN6 CPAMD8 SLC39A13 OTOP2 ATP2A3 EXO1 CLSPN RIC3 TEKT1 STOML3 PLCB4 CENPW SNTB1 SLC9A2 TMEM45A ATP1A1 CDC20B PRCP NEU4 MCM10 NPTN TSPAN19 CFAP90 SLC14A1 PLK4 KLF4 HPGDS ELL NAPB CCNB2 AHCYL2 ISM1 SPC25 TMPRSS13 CHRNA1 TLL1 EDNRA FBXO39 SLC6A11 ARHGDIB CHEK1 KIF6 SESN1 ODF2L GDF10 SIK1 SLC16A6 MAP1LC3A KIF15 MDH1B TOB1 FANCA ENDOD1 ANO2 TERF1 CXCL12 NIPAL1 CNGA4 APOLD1 MMP10 ITGB3BP ARHGDIG E2F7 COMT CREM UHRF1 MCMDC2 DUSP4 KCNIP4 SGK1 CYYR1 ATP6V0D2 NDRG3 PHETA1 FAT2 P2RY6 CPAP TC2N C1QTNF6 MCM5 UBASH3A CEP135 MSX1 TK1 RBM38 GALNT9 FBXL13 BLNK GINS1 ATP2C2 PPARGC1A HYLS1 PDE6B TNFAIP8 TIPE1 NEDD9 HSD17B4 GPC5 DACH2 CFAP251 SLC7A2 JAKMIP2 PSAT1 NUP210 RRM2 PBK PARPBP H4C16 LMNB1 CENPT BUB1 DNA2 LYZ CCNE2 MYCL KCNJ15 GAS2L3 MASP2 CIT UBE2T CENPF VNN1 TYMS ABCG4 IL12RB2 KIF18A KCNS3 ATP1B1 IRF8 ARHGEF39 GRXCR1 KCNT2 CFTR DSCC1 NPY5R FMN2 MELTF CHRDL2 CENPA TWIST1 HMGB2 CDCA7 SEBOX TOP2A KIF23 STIL GART UBE2C SCN2A CDKN2C CENPO CLDN10 GPX2 CNTN3 ANPEP PLK1 SLC20A1 NPDC1 MIS12 CHSY1 PSPH FADS6 SMC2 KIF11 CDKN2A CLCN2 SCNN1G MCM6 MCM3 WSCD2 RBM46 ATP2B2 LGR5 CENPI FAAP24 ASPM CA12 OSTN CFAP161 VWCE KIF18B GRB10 RAB40C SLC4A9 MTBP ZNF385D NINJ2 PLLP NKAIN4 EEIG1 SLC25A30 ARMH4 PASK COL22A1 WIPI1 ROS1 PELI2 ACOT11 HAS2 BUB1B NUF2 CFAP96 TMEM132E WFDC2 PI15 ALOX5AP TLCD4 CKAP2 SLC6A14 PDIA2 CHDH CCNO TRIB1 HPSE CACNA1B DLC1 NTN3 ZC3H12D TTC9 B3GNT7 CDCA3 MFAP2 TPX2 CCNA2 PMP22 SRM XDH POLQ MXD3 AVPR1A P2RX2 H4C4 PRKCB CCDC89 SLC19A2 RGS22 KIF2C RARRES1 CCDC177 FSIP1 HMOX1
Column: 41598_2018_35203_MOESM1_ESM.xlsx-Supplementary_Table_S3-Unnamed_8
Caption: and 96.55% input reads from non-layers were retained as excellent quality sequences (Supplementary Table **S1**)  Supplementary Dataset 1

Genes (5): STC2 CALCB MEPE ATP2C2 OTOP2
Column: 41598_2018_35203_MOESM1_ESM.xlsx-Supplementary_Table_S4-Supplementary_Table_S4_Correlation_between_RNA-seq_and_qPCR_data_of_relative_gene_expression_in_laying_and_non-laying_hens
Caption: and 96.55% input reads from non-layers were retained as excellent quality sequences (Supplementary Table **S1**)  Supplementary Dataset 1

Genes (9): CALCB ATP2B2 OSTN CAMK1D ATP2C2 ATP1A1 ATP2A3 ATP1B1 STC2
Column: 41598_2018_35203_MOESM1_ESM.xlsx-Supplementary_Table_S5-Unnamed_1
Caption: and 96.55% input reads from non-layers were retained as excellent quality sequences (Supplementary Table **S1**)  Supplementary Dataset 1

Genes (30): UBE2C POLQ SMC2 ECT2 NEK2 NUSAP1 CKS1B ARHGAP19 RACGAP1 BRCA1 RRM2 TK1 PLK4 CCNB3 CDCA3 KPNA2 BUB1 PLK1 DNA2 KIF11 ADAMTS18 CENPF CKAP2 KNTC1 TPX2 CENPE ASPM MELK CIT TOP2A
Column: 41598_2018_Article_35203.nxml--Gene_Name
Caption: their qualities were assessed using FastQC. There were an average of 31.99 M and **2**  The 30 most down-regulated differentially expressed genes in the uterus of layers compared to non-layersSMC2RRM2CCNB3ASPMRACGAP1CDCA3CKAP2UBE2CBRCA1KNTC1CENPETPX2BUB1CKS1BKIF11NUSAP1ADAMTS18DNA2NEK2PLK1CENPFCITMELKKPNA2TOP2ATK1ECT2POLQARHGAP19PLK4

Paper: PMC6237962
